Paper: PMC8119446 (part 2 of 2)
Source: Rummagene, which extracts columns of genes from supplementary tables. Genes are given as human symbols even where the study used another organism, and not in the table's order.

Column: 41598_2021_89464_MOESM7_ESM.xlsx-Sheet2-Name
Caption: In addition, 989 up-regulated mRNAs and 39**7**  Supplementary Information 7
Genes (927): A1CF, AAAS, ABCA4, ABCB11, ABCB8, ABCC6, ABCG4, ABCG8, ABHD1, ACAN, ACMSD, ACP5, ACSM3, ACSM5, ACTL6B, ACVR2B, ADAD1, ADAMTS1, ADAMTS19, ADARB2, ADCY1, ADCY2, ADCY8, ADGB, ADGRD2, ADGRG3, ADGRG7, ADISSP, AFMID, AGBL1, AGBL3, AGBL4, AHDC1, AIFM3, AK1, AK5, AK7, AK9, AKR1D1, ALB, ALDOC, ANGPTL5, ANKFN1, ANKRD13B, ANKRD24, ANKS1B, ANO2, ANO3, ANO4, ANXA10, AP3S2, AP5S1, APBA3, APELA, APOA4, APOLD1, AQP5, ARC, AREG, ARHGEF33, ARMC3, ARR3, ASB15, ASIC5, ASMT, ASPA, ASTL, ASZ1, ATP13A4, ATP13A5, ATP5F1B, ATP6V0E2, B3GAT1, B4GALNT3, BCAR1, BCL7B, BEGAIN, BEST1, BEST3, BFSP1, BICDL1, BNC1, BOC, BOLL, BRDT, BRINP2, BRS3, BTG4, BYSL, C13orf42, C14orf39, C1QB, C1QTNF8, C22orf39, C4A, C6, C8A, C8orf34, C8orf88, CA13, CA7, CABP1, CACFD1, CACNA1B, CACNA1D, CACNA1E, CACNA1H, CACNG3, CADM2, CALCR, CALR3, CAMK2B, CAPG, CAPN15, CAPN3, CAPN8, CARD10, CASR, CBLN2, CBX6, CCDC122, CCDC148, CCDC181, CCDC40, CCDC42, CCDC89, CCND3, CD5, CD6, CDC20B, CDC26, CDC6, CDH10, CDH18, CDH7, CDH8, CDH9, CDHR1, CDK2AP2, CDK3, CDK5, CDK5RAP3, CDT1, CEBPA, CEBPB, CEP57L1, CERKL, CERS6, CFAP100, CFAP107, CFAP161, CFAP221, CFAP57, CFAP58, CFAP61, CFAP99, CFD, CFI, CFTR, CHAC1, CHADL, CHRM1, CHRM5, CHRNB3, CHST2, CIB1, CIMAP3, CLCA1, CLDN3, CLEC3A, CLP1, CLPP, CLSTN2, CLU, CLUL1, CNDP1, CNGA1, CNGB3, CNMD, CNTN2, CNTN4, CNTN5, CNTN6, COA1, COL13A1, COL19A1, COL22A1, COL25A1, COL9A1, COLEC11, COQ10A, COX14, CPA1, CPA6, CPB2, CPLX1, CPNE5, CRACD, CRB1, CREB3L3, CRHBP, CSMD2, CSMD3, CSRP3, CTSK, CUBN, CYBA, CYP19A1, CYP7A1, CYP8B1, DAZL, DBH, DEUP1, DGKB, DHRS7C, DLGAP2, DMC1, DMP1, DMTN, DNAH5, DNAH8, DNAI3, DNAI4, DNAJB2, DNMT3B, DOHH, DPH1, DPP6, DPYSL4, DQX1, DRC1, DRC11, DRC7, DRC9, DRD3, DRD4, DRP2, DTHD1, DUOX2, DYNC1I1, E2F1, ECH1, EGF, ELOF1, EPB42, EPHA8, EPYC, ERBB2, ESPL1, ESR2, ESYT3, ETV1, EXOC1L, EXOSC5, F11, F13B, F2, FAAP100, FAM180A, FAM181B, FAM237A, FARSA, FAT3, FBXL13, FBXO15, FBXO43, FCSK, FER1L6, FGA, FGF12, FGF13, FGF3, FGF6, FGF8, FHIP1B, FKBP11, FLAD1, FMC1, FOXO6, FOXP2, FOXRED1, FPGS, FRK, FRMPD1, FSD2, FSHB, FSHR, FSIP1, FUS, FUT9, FZD1, GABRA1, GABRB3, GABRG1, GABRG2, GABRR1, GABRR2, GAD1, GAL, GALNT13, GALT, GATA4, GBE1, GCM1, GDF2, GDPD4, GHDC, GHRHR, GIT1, GJA8, GLDN, GLMP, GLP1R, GLP2R, GLRA3, GLT8D2, GM2A, GMPPB, GNAT3, GNG7, GNGT2, GNMT, GPM6A, GPR143, GPR20, GPR26, GPR37, GPR39, GRAMD2A, GREB1, GRIA3, GRIN1, GRIN3B, GRM1, GRM3, GRM5, GRN, GRP, GRXCR1, GSG1, GSTM2, GSTM3, GTF2A1L, GTF3C2, GYS2, H1-10, H2AJ, H3C10, H4C1, H4C4, H4C6, HAAO, HABP2, HAO1, HBE1, HEPHL1, HGD, HGF, HHIP, HNRNPA0, HOXA11, HOXA9, HOXC11, HOXC5, HOXC8, HOXD11, HOXD13, HSD3B1, HSPB9, HSPBP1, HTR2A, HTR2B, HYAL3, HYDIN, IDH3B, IGF2BP1, IGSF9, IL10, IL1RAPL1, IL22, IL4I1, IL5, IL6R, IL9, IMPG1, INKA1, IRF2BPL, ITGB6, ITGBL1, ITIH2, ITIH3, JAK3, JUND, KCNA4, KCNE3, KCNH8, KCNK10, KCNK18, KCNS2, KCNU1, KCNV2, KCTD19, KCTD7, KIAA0319, KIF18B, KIF25, KIF6, KIFBP, KIFC1, KIRREL3, KLHL1, KLHL34, KMT5C, KNG1, KPTN, KRI1, KRTCAP2, LAMA1, LAMB2, LAMB4, LENG8, LEPR, LGSN, LHX2, LIN7B, LINGO1, LIPC, LLGL1, LMBR1L, LMF2, LMO3, LMOD1, LMOD3, LOXHD1, LPAR3, LRGUK, LRIT3, LRP1B, LRP4, LRRC2, LRRC31, LRRC74A, LRRTM3, LYPD6, MAEL, MAFA, MAK, MALRD1, MAP3K15, MAP3K19, MAP3K7CL, MAPK10, MARCHF2, MASP2, MAX, MCHR1, MDGA2, MEGF11, MEI4, MEIG1, MEIOB, MEIOC, MEOX1, METTL13, METTL21C, METTL25B, MEX3B, MFGE8, MGAT2, MID1IP1, MIF, MINAR1, MINDY1, MKNK2, MLANA, MLC1, MLPH, MMP1, MMP27, MMP9, MNS1, MNX1, MOGS, MORN5, MOV10, MPV17, MPV17L2, MRPL10, MRPL12, MRPL16, MRPL34, MRPL4, MRPL43, MRPS12, MRPS21, MRPS30, MSGN1, MSMP, MSX2, MT-ATP8, MTA2, MTMR11, MUC6, MUTYH, MVD, MXD3, MYBPC3, MYCT1, MYF5, MYG1, MYH7, MYO15A, MYO1H, MYO3B, MYO7A, MYRFL, MYT1L, NAGLU, NALCN, NCAN, NDUFA13, NDUFAF8, NDUFB2, NDUFB7, NDUFS7, NDUFS8, NDUFV1, NECAB2, NEIL2, NEK11, NEK5, NELL1, NEMP1, NFIC, NFIX, NFKB2, NFKBIB, NKIRAS2, NKX3-1, NMBR, NME8, NOS1, NOX3, NPFFR2, NPHS2, NPR3, NPSR1, NQO1, NR2C2AP, NR2F6, NTF3, NXPH3, OBSL1, OCA2, OGDHL, OGG1, ONECUT1, OPN5, OPRK1, OPTC, OS9, OTOG, OTOGL, OTOL1, OTOP1, OTUB1, OVCH2, PADI1, PADI2, PAH, PARS2, PATL1, PAX2, PAX7, PCDH17, PCYOX1L, PDE6C, PDILT, PDZK1, PDZRN3, PDZRN4, PGAP2, PGAP3, PGLS, PHEX, PHPT1, PIGC, PITX2, PIWIL1, PKD2L1, PKHD1, PLCH1, PLEKHG5, PLIN4, PLLP, PLPPR1, PNKD, PNLIP, PNPO, PON2, POP5, POU6F2, PP2D1, PPDPF, PPIA, PPIL6, PPP1R3A, PPP1R42, PREB, PRKAG1, PRKG2, PRLR, PRMT8, PROZ, PRR7, PRSS3, PRUNE1, PSD2, PSMD3, PTCHD4, PTH, PTPN5, PTPRQ, PURB, PVALB, RAB37, RAD21L1, RAD23A, RARA, RARRES2, RASD2, RBBP8NL, RBM14, RBM20, RBM46, RBP1, RBP3, RCC1, RELA, RERG, RFC5, RFX6, RGR, RGS22, RGSL1, RIBC2, RNASE6, RNF26, RNPEP, RORB, RORC, RPL15, RPL28, RPLP1, RPS15, RPS27, RPS28, RPS29, RPS5, RRS1, RSPH14, RSPO3, RYR3, S100A6, S1PR2, SACK1C, SAMD3, SAMD7, SATB2, SCML4, SCN11A, SCN2A, SCN3A, SCN4A, SCNM1, SCRN2, SCT, SCUBE2, SDR16C5, SEMA3B, SEMA3E, SEMA4G, SEMA6D, SEPTIN3, SERINC2, SERP1, SERPINE3, SERPING1, SESN2, SF3B5, SGSH, SH2D4B, SH3TC1, SHC3, SHE, SHKBP1, SHROOM4, SIAH3, SIRT5, SIX2, SIX3, SLA2, SLAIN1, SLC11A1, SLC11A2, SLC12A1, SLC13A1, SLC13A4, SLC15A1, SLC16A8, SLC17A6, SLC17A8, SLC18A3, SLC1A7, SLC22A16, SLC22A7, SLC24A1, SLC24A5, SLC25A39, SLC25A40, SLC26A11, SLC26A3, SLC26A7, SLC27A5, SLC28A3, SLC2A12, SLC2A2, SLC2A4RG, SLC30A10, SLC30A8, SLC34A2, SLC35A4, SLC35F4, SLC35F6, SLC39A1, SLC45A2, SLC4A10, SLC5A12, SLC5A7, SLC67A1, SLC6A11, SLC6A12, SLC6A13, SLC6A5, SLC7A3, SLC8B1, SLC9A3, SLCO1A2, SLCO1C1, SMC1B, SMIM12, SMO, SMOC2, SMPD1, SMPD2, SNED1, SNTA1, SNTG2, SORCS1, SORCS2, SOX30, SPACA1, SPARCL1, SPATA16, SPATA17, SPATA20, SPATA2L, SPHK1, SPMIP4, SPO11, SRA1, SREBF1, SRGN, ST6GALNAC1, ST6GALNAC4, STIM1, STING1, STK16, STK31, STK32B, STOML1, SULT6B1, SUSD2, SUSD4, SUSD5, SUV39H1, SVBP, SYCP2, SYNGR2, SYT13, SYT16, SYT9, TAC1, TACR3, TAFA2, TAGLN3, TAP1, TARBP2, TBR1, TBX22, TBX5, TCIM, TDO2, TDRD1, TDRD15, TDRD9, TDRKH, TECRL, TECTA, TEKT4, TEKT5, TEPSIN, TERB2, TESMIN, TFAP2D, TFPT, TGM3, TH, THAP11, THEM4, THOC3, TIMELESS, TIMM13, TKFC, TMC1, TMC2, TMC5, TMCO6, TMEM101, TMEM108, TMEM115, TMEM119, TMEM121, TMEM161A, TMEM167B, TMEM169, TMEM174, TMEM198, TMEM214, TMEM223, TMEM244, TMEM52B, TMEM74, TMEM79, TMPRSS15, TMPRSS6, TMUB1, TNN, TNPO2, TOMM40L, TPD52L1, TPO, TPPP, TRAPPC3L, TRAPPC5, TRHDE, TRHR, TRIM42, TRIM50, TRIM62, TRPA1, TRPC3, TRPC4, TRPC5, TRPC7, TRPM3, TRPV6, TSGA10, TSHR, TSPO2, TTC29, TTC6, TUBA1A, TUBB, TULP1, TXLNB, TYR, TYW2, UBA52, UBE2S, UBL4A, UBTD1, UFC1, UNC119, UNC13C, UNC5D, UPK1B, UPK3A, UROC1, USH1G, UTS2B, VAT1L, VAX1, VGLL1, VIPR1, VIT, VMO1, VPS16, VPS72, VPS9D1, VSTM2A, VTN, VWA3B, VWC2, VWDE, WBP1, WDR17, WDR64, WDR72, WDR83, WFIKKN2, WNT2, WNT3A, WNT7B, WNT8A, WNT8B, XRRA1, YIF1B, YIPF7, ZC3HC1, ZFAND2B, ZFP36L1, ZIC1, ZNF804B, ZP2, ZPBP, ZPLD1

Column: 41598_2021_89464_MOESM20_ESM.xlsx-Sheet1-Name
Caption: Reactome Pathway database (http://reactome.ncpsb.org/PathwayBrowser/#/R-GGA-168249&PATH=R-GGA-168256&DTAB=MT) (Supplementary Table 19) were examined in our experiments (Supplementary Table **20**)  Supplementary Information 20
Genes (294): ABI1, ACAA1, ACTB, ACTG1, ACTR3, AGL, AHSG, ALAD, ALDH3B2, ALDOC, ALOX5, AMPD3, ANPEP, AP1M1, APRT, ARMC8, ARPC1A, ARPC1B, ARPC2, ARPC3, ARPC4, ARPC5, ARSB, ATAD3A, ATG7, ATOX1, ATP6AP2, ATP6V0A4, ATP6V0B, ATP6V0C, ATP6V0D1, ATP6V0D2, ATP6V0E2, ATP6V1C1, ATP6V1C2, ATP6V1D, ATP6V1E1, ATP6V1G1, ATP6V1G3, ATP6V1H, B4GALT1, BAIAP2, BCL10, BRK1, BST1, BTK, C1QA, C1QB, C1QC, C1R, C5, C6, C8A, C8B, CAB39, CALML3, CAPZA1, CARD11, CCT2, CD93, CDC34, CDC42, CEP290, CFI, CNN2, CNPY3, COLEC10, COMMD9, COPB1, COTL1, CPN1, CPNE1, CPPED1, CREB1, CREG1, CRP, CSTB, CTSB, CTSC, CTSD, CTSZ, CUL1, CXCR1, CYB5R3, CYBA, CYBB, CYFIP1, CYFIP2, DDOST, DDX3X, DEGS1, DHX36, DNAJC13, DNAJC5, DOCK2, DSN1, DUSP7, DYNC1H1, DYNC1LI1, DYNLL1, DYNLT1, EEF1A1, ELMO1, ENPP4, EP300, ERP44, FABP5, FADD, FAF2, FBXW11, FGG, FGL2, FGR, FRK, FTH1, FUCA1, FUCA2, GGH, GLA, GNS, GOLGA7, HBE1, HEXB, HGSNAT, HMGB1, HMOX2, IDH1, ILF2, IMPDH2, IQGAP1, IQGAP2, IST1, JUP, LAMP2, LAMTOR2, LAMTOR3, LCK, LCP2, LGALS3, LIMK1, LYN, LYZ, MALT1, MAP2K3, MAP2K6, MAP3K1, MAP3K7, MAP3K8, MAPK1, MAPK10, MAPK12, MAPK9, MAPKAPK2, MAPKAPK3, MBL2, MLEC, MME, MMP1, MYD88, NAPRT, NCF2, NCKIPSD, NDUFC2, NF2, NFATC3, NFKB1, NIT2, NOS1, ORM1, OSTF1, P2RX1, P2RX3, PADI2, PAFAH1B2, PAK1, PAK2, PAK3, PANX1, PDPK1, PDXK, PDZD11, PGLYRP2, PGM2, PGRMC1, PIGR, PIK3CA, PIK3CB, PKM, PLAC8L1, PLCG2, PLPP4, PLPP5, PPIE, PPP2CA, PPP2CB, PPP3R1, PRCP, PRSS2, PSEN1, PSMA2, PSMA3, PSMA4, PSMA5, PSMA6, PSMB1, PSMB2, PSMB3, PSMB4, PSMB7, PSMC2, PSMC3, PSMC5, PSMC6, PSMD10, PSMD11, PSMD13, PSMD6, PSME3, PSME4, PSMF1, PTK2, PTPN11, PTPRC, RAB14, RAB18, RAB27A, RAB31, RAB5C, RAB6A, RAB7A, RAC1, RAF1, RAP1B, RAP2B, RAP2C, RHOA, RHOG, RIPK1, RNASET2, ROCK1, RPS27A, RPS6KA5, S100A1, S100A11, S100A9, S100B, SCAMP1, SDCBP, SERPINB1, SFTPA1, SFTPA2, SHC1, SKP1, SLC15A4, SLC2A5, SNAP23, SNAP25, SOS1, SRC, SRP14, STOM, SUGT1, SURF4, SVIP, SYK, TANK, TAX1BP1, TBK1, TIRAP, TMC6, TMEM63A, TMT1A, TNFAIP3, TNFAIP6, TNIP2, TOM1, TRAF6, TREM2, TRIM32, TRPM2, TSPAN14, TTR, TXN, UBC, UBE2D1, UBE2D2, UBE2D3, VAV3, VCL, VCP, WASF2, WIPF1, YES1, YPEL5

Column: 41598_2021_89464_MOESM20_ESM.xlsx-Sheet2-Name
Genes (11): ALDOC, BRK1, C8A, CFI, CYBA, FRK, MAPK10, MMP1, PADI2, RHOG, TRPM2

Column: 41598_2021_89464_MOESM20_ESM.xlsx-Sheet3-Name
Genes (13): ALDOC, ATP6V0E2, C1QB, C6, C8A, CFI, CYBA, FRK, HBE1, MAPK10, MMP1, NOS1, PADI2

Column: 41598_2021_89464_MOESM20_ESM.xlsx-Sheet4-Name
Genes (17): ALDOC, ARPC1B, ATP6V0B, ATP6V0D1, C1QB, C6, C8A, CFI, CNN2, CYBA, FRK, LCK, NAPRT, PKM, PSMD11, SFTPA2, SHC1

Column: 41598_2021_89464_MOESM20_ESM.xlsx-Sheet5-Name
Genes (6): C6, C8A, CFI, FRK, MAPK10, PRSS2

Column: 41598_2021_89464_MOESM9_ESM.xlsx-Sheet1-Name
Caption: In addition, **9**  Supplementary Information 9
Genes (428): A1CF, ABCA4, ABCB11, ABCG8, ABHD1, ACAN, ACMSD, ACSM5, ADAD1, ADAMTS19, ADCY8, ADGRB1, ADGRD2, ADISSP, ADTRP, AGBL1, AGBL4, AGXT2, AIFM3, AK7, AK9, ALDH8A1, AMBP, ANKFN1, ANKS1B, ANO4, AP5S1, APELA, APOD, APOLD1, AREG, ARHGEF33, ARR3, ASB14, ASIP, ASMT, ASPA, ASPN, ASTL, ASZ1, ATP13A4, ATP13A5, B3GALT5, B3GAT1, BEGAIN, BFSP2, BICDL1, BRDT, BRS3, C14orf39, C18orf63, C6, C8A, CA13, CA4, CA8, CABP1, CACNA1D, CACNA1E, CACNA1H, CACNB1, CADM3, CALCR, CALR3, CAPN3, CAPS2, CARD10, CCBE1, CCDC122, CD9, CDC6, CDH18, CDH19, CDH20, CDH22, CDH7, CDH9, CDHR1, CDK2AP2, CEBPB, CEP57L1, CERKL, CFAP221, CFAP57, CFAP58, CFAP61, CFI, CHADL, CLDN3, CLPP, CLUL1, CNDP1, CNGA1, CNTN2, CNTN5, CNTN6, COA1, COL22A1, COL26A1, COL9A1, COQ10A, COX14, CPA6, CPB2, CPLX1, CREB3L3, CRHBP, CRHR2, CSMD3, CYP19A1, DAZL, DCLK2, DEUP1, DHRS7C, DHX32, DIRAS2, DLGAP2, DMC1, DMP1, DNAH8, DNAI3, DPM3, DRC11, DUOX2, EDIL3, EFCAB3, EFHB, EGF, ELOF1, EMILIN3, EPHA8, ERBB2, ESR2, ESYT3, F11, F13A1, F13B, FAM135B, FAM13C, FAM180A, FAM181B, FAM240B, FAT3, FBXO15, FBXO43, FER1L6, FGF12, FGF13, FGF3, FGF6, FMC1, FREM1, FRK, FRZB, FSD2, FSHB, FZD1, GABRA2, GABRB3, GABRG2, GATA4, GCM1, GDPD4, GFRA2, GHRHR, GJA8, GLDN, GLP1R, GLP2R, GLRA3, GLT8D2, GM2A, GPM6A, GPR143, GREB1, GRIK2, GRIN1, GRM1, GRM5, GRN, GSG1, GTF2A1L, GUCA1B, GYS2, HABP2, HEPHL1, HGF, HOXC8, HTR2A, HTR2C, HYAL3, IL1RAPL1, IL22, ITGB6, ITGBL1, ITIH2, ITIH3, KCNA4, KCNS2, KCNU1, KCTD19, KHDRBS2, KIAA0319, KIF25, KIF26A, KIF6, KLHL1, KLHL40, KLRD1, KRT12, LAMA1, LAMB4, LENG8, LGSN, LHX2, LIPC, LMO7, LRP1B, LRRC74A, MAB21L3, MAEL, MALRD1, MAP3K19, MAPK10, MASP2, MAX, MDGA2, MEIG1, MEIOC, MINAR1, MLANA, MLC1, MLN, MMP27, MMP9, MOGS, MRPL4, MRPL43, MRPS12, MRPS30, MSGN1, MST1, MUC6, MVD, MYH7, MYO15A, MYO3B, MYO7A, MYT1L, NALCN, NANOG, NDUFB7, NEGR1, NEK11, NELL1, NFIX, NFKBIB, NHSL3, NKX3-1, NKX6-1, NMBR, NMU, NOX3, NR2F6, NSMF, NTRK2, OGG1, OLFM2, ONECUT3, OPN5, OPRK1, OPTC, OTOG, OTOGL, OTOL1, OTOR, PDE6C, PDILT, PHEX, PHF21B, PKD2L1, PLA1A, PLEKHG5, PNLIP, PON2, POU1F1, POU6F2, PPP2R2B, PRLR, PRR7, PRSS2, PSD2, PTCHD4, PTH, PTPRQ, PYCR3, RAD9A, RBM20, RBMS2, RBP1, RBP2, RBP3, RELA, RGSL1, RHAG, RIBC2, RPS28, RSPH14, RSPO3, S100A6, S100Z, SAMD3, SAMD7, SATB2, SCN11A, SCN3A, SCN5A, SDR16C5, SDR42E2, SEMA3E, SEPTIN3, SERINC2, SERPINE3, SERPING1, SESN2, SGK2, SH3GL3, SHROOM4, SIAH3, SLC12A1, SLC13A4, SLC15A1, SLC16A8, SLC17A6, SLC17A8, SLC18A3, SLC18B1, SLC22A7, SLC25A40, SLC26A3, SLC26A7, SLC2A2, SLC35F4, SLC39A12, SLC45A2, SLC4A10, SLC5A7, SLC67A1, SLC6A12, SLC6A18, SLC7A10, SLC9A3, SLCO1A2, SMC1B, SMCO3, SMIM3, SMO, SNTG2, SOCS3, SORCS1, SORCS2, SPACA1, SPARCL1, SPATA17, SPO11, SRGN, STK31, STK32B, STMN3, STOML3, SULT6B1, SUSD2, SYCP1, SYNPR, TACR3, TAFA2, TDO2, TDRD15, TDRD9, TECRL, TEKT4, TEKT5, TESMIN, TFAP2D, TFPT, THAP11, TIMM10, TMC1, TMC2, TMC5, TMEM174, TMEM52B, TMEM74, TMOD2, TMPRSS15, TNNC2, TOMM40L, TPO, TRPA1, TRPC3, TRPC7, TRPM3, TRPV6, TSGA10, TSHR, TSPAN19, TTC6, TUBA1A, TUBB, TULP1, TXLNB, UBA52, UNC13C, UNG, UPK3A, VIT, VMO1, VSTM2A, VTN, VWDE, WDR64, WDR72, WT1, XRRA1, ZIC1, ZIC4, ZNF804B, ZP2

Column: 41598_2021_89464_MOESM17_ESM.xls-Sheet1-Gene_Symbol
Caption: Expression patterns of 712 innate immune genes in the InnateDB database (http://innatedb.sahmri.com/annotatedGenes.do?type=innatedb, Supplementary Table **17**)  Supplementary Information 17
Genes (964): AAMP, ABCA1, ABCG1, ABL1, ACAP1, ACE2, ACHE, ADAM10, ADAR, ADCY8, ADIPOQ, ADRB2, AGER, AHR, AHSG, AICDA, AIM2, AIMP1, AIP, AIRE, AKAP10, AKNA, AKT1, AMFR, ANGPT1, ANKRD17, ANO6, ANXA1, ANXA2, ANXA4, AP3B1, APCS, APOA1, APOBEC3A, APOBEC3B, APOBEC3G, APOH, AQP3, ARF6, ARG1, ARHGAP15, ARRB2, ASCC3, ATF2, ATF3, ATF4, ATG12, ATG16L1, ATG5, ATG9A, AVP, AXL, AZI2, BCAR1, BCL10, BCL2, BCL2A1, BCL3, BDKRB2, BECN1, BGN, BID, BIRC2, BIRC3, BIRC5, BMX, BPIFA1, BST2, BTK, BTN3A1, BTN3A2, BTN3A3, C1QA, C1QB, C1QBP, C1QC, C1R, C1S, C2, C3, C4A, C4B, C4BPA, C4BPB, C5, C5AR1, C5AR2, C6, C7, C8A, C8B, C8G, C9, CACTIN, CALCA, CALCOCO2, CALM1, CAMK2A, CAMKK2, CAMP, CAPRIN1, CARD16, CARD18, CARD6, CARD9, CASP1, CASP10, CASP12, CASP4, CASP6, CASP7, CASP8, CAV1, CBL, CCDC88A, CCL1, CCL17, CCL2, CCL5, CCNA2, CCNT1, CCR3, CCR4, CCR6, CCR7, CD14, CD180, CD1D, CD200, CD209, CD22, CD27, CD274, CD300A, CD300E, CD300LF, CD36, CD37, CD46, CD53, CD5L, CD63, CD8A, CDK6, CDK9, CDKN2A, CEACAM1, CEACAM8, CEBPB, CEBPD, CEBPE, CFB, CFH, CFLAR, CFP, CFTR, CGAS, CHGA, CHUK, CISH, CLEC1B, CLEC4C, CLEC4D, CLEC4E, CLEC6A, CLEC7A, CLEC9A, CLTC, CMA1, CNOT4, CNOT8, CNPY3, COLEC12, COPS5, COPS8, CORO2A, COX5B, CR2, CREB1, CRKL, CRP, CSF2RB, CSK, CTCF, CTLA4, CTNNAL1, CTNNB1, CTSB, CTSD, CTSG, CTSH, CTSK, CTSL, CTSS, CXCL10, CXCL11, CXCL12, CXCL14, CXCL2, CXCL8, CXCL9, CXCR1, CXCR2, CXCR3, CXCR4, CYBA, CYBB, CYLD, CYTIP, DAB2IP, DCD, DCN, DDIT3, DDX1, DDX21, DDX3X, DDX41, DDX60L, DEFA1, DEFA3, DEFA4, DEFA5, DEFA6, DEFB1, DEFB103A, DEFB103B, DEFB4B, DHCR24, DHX33, DHX36, DHX58, DHX9, DICER1, DLK1, DMBT1, DNM1L, DOK3, DR1, DUOX1, DUOX2, DUSP1, DUSP10, DUSP16, DYNC2I2, E2F1, ECSIT, EDIL3, EDN1, EFTUD2, EGFR, EGLN2, EGR1, EHMT2, EIF2AK2, EIF4E, ELANE, ELAVL1, ELF1, ELF4, ELMOD2, ELOB, ELOC, ELP2, EPOR, EPS8, ERAP1, ERBIN, ERN1, ETS1, F11, F2R, F2RL1, F2RL2, F2RL3, FADD, FANCC, FBXW5, FCGR1A, FCGR2A, FCN1, FCN2, FCN3, FFAR2, FGF7, FLI1, FLT4, FOXA2, FOXO3, FPR1, FPR2, FREM1, FSTL1, FXR1, FZD1, G3BP1, GAB1, GAS6, GATA4, GATA6, GBP2, GJA1, GLI1, GLRX, GNAI2, GNAI3, GNB2, GOPC, GP2, GPR33, GPSM1, GRK5, GRN, GSK3A, GSK3B, GSTP1, GZMM, HACE1, HAMP, HAVCR2, HDAC1, HDAC11, HDAC2, HERC5, HIF1A, HIF1AN, HLA-E, HMGB1, HMGB2, HMGB3, HMGN2, HMOX1, HNRNPL, HOXA9, HP, HRAS, HRG, HRH4, HSF1, HSP90AA1, HSP90B1, HSPA14, HSPA1A, HSPBP1, HSPD1, ICAM1, IDO1, IFI16, IFI27, IFI6, IFIH1, IFIT1, IFIT2, IFIT3, IFIT5, IFITM1, IFITM2, IFITM3, IFNA1, IFNA2, IFNAR1, IFNB1, IFNG, IFNGR1, IFNGR2, IFNL1, IFNL2, IFNL3, IFRD1, IGF1, IGF1R, IKBKB, IKBKE, IKBKG, IL10, IL12A, IL12B, IL13, IL13RA1, IL15, IL17A, IL17C, IL17F, IL17RE, IL18, IL18R1, IL19, IL1A, IL1B, IL1R1, IL1R2, IL1RAP, IL1RAPL1, IL2, IL21, IL22, IL22RA2, IL23A, IL25, IL27, IL2RB, IL2RG, IL31, IL32, IL33, IL33R, IL36R, IL37, IL4, IL4R, IL6, IL6ST, IL7R, IL9, ILF3, IMPDH2, ING4, INPP5D, INSIG1, IP6K1, IRAK1, IRAK1BP1, IRAK2, IRAK3, IRAK4, IRF1, IRF2, IRF2BP1, IRF3, IRF4, IRF5, IRF6, IRF7, IRF8, IRF9, ISG15, ISG20, ITCH, ITGA3, ITGAM, ITGAV, ITGAX, ITGB1, ITGB2, ITGB3, ITPR1, ITPR3, JAK1, JAK2, JAK3, JAM3, JMJD6, JUN, KAT2B, KCNJ8, KDM1A, KHSRP, KIR3DL2, KITLG, KLK1, KPNA1, LAIR1, LAT, LCN2, LEP, LGALS1, LGALS2, LGALS3, LGALS4, LGALS8, LGALS9, LGMN, LILRA2, LILRA4, LPCAT2, LRRFIP1, LRRFIP2, LRRK2, LST1, LTB4R, LTBR, LY86, LY9, LY96, LYN, MAFB, MALT1, MAP1LC3C, MAP2K1, MAP2K2, MAP2K3, MAP2K4, MAP2K6, MAP2K7, MAP3K1, MAP3K12, MAP3K14, MAP3K3, MAP3K4, MAP3K5, MAP3K7, MAP3K8, MAPK1, MAPK14, MAPK8, MAPK9, MAPKAPK2, MARCHF5, MARCO, MASP1, MASP2, MAVS, MBL2, MEFV, MERTK, MFF, MFN1, MFN2, MID1, MID2, MIF, MKNK1, MLST8, MMP12, MMP7, MMP9, MOV10, MRGPRX2, MS4A8, MSR1, MST1R, MTA1, MTOR, MUC1, MUL1, MX1, MX2, MYD88, MYH9, NAIP, NAMPT, NCKAP1L, NEU1, NFAT5, NFATC2, NFATC3, NFATC4, NFE2L2, NFIL3, NFKB1, NFKB2, NFKBIA, NFKBIB, NFKBIE, NFKBIZ, NKIRAS1, NKIRAS2, NLRC3, NLRC4, NLRC5, NLRP1, NLRP10, NLRP11, NLRP12, NLRP13, NLRP14, NLRP2, NLRP3, NLRP4, NLRP5, NLRP6, NLRP7, NLRP8, NLRP9, NLRX1, NOD1, NOD2, NOS2, NOTCH1, NOX1, NOX4, NOXA1, NR1H3, NR1H4, NR3C1, NR4A3, NRAS, NRIP1, NTN1, NUMBL, NUP153, NUP214, NXN, OAS1, OAS2, OAS3, OLFM4, OPTN, ORAI1, OTUB1, OTUB2, OTUD5, OTUD7B, P2RX7, P2RY14, PACSIN1, PARD3, PCBP1, PCBP2, PDCD1, PDCD1LG2, PDE12, PELI1, PELI2, PELI3, PGLYRP1, PGLYRP2, PGLYRP3, PGLYRP4, PIAS1, PIAS2, PIAS3, PIAS4, PIK3AP1, PIK3C3, PIK3CA, PIK3CB, PIK3R1, PIN1, PKLR, PKN1, PLA2G2A, PLA2G4A, PLAUR, PLCG2, PLEC, PLG, PLK1, PLSCR1, PLTP, PLXNA4, PMAIP1, PML, POLR2F, PPARG, PPARGC1A, PPARGC1B, PPIA, PPP1CA, PPP1CC, PPP3CA, PPP3R1, PPP4C, PQBP1, PRKACA, PRKCA, PRKCD, PRKCE, PRKDC, PRKN, PRKRA, PRKX, PRMT1, PROCR, PROS1, PRTN3, PSMA7, PSTPIP1, PTAFR, PTCH1, PTEN, PTGES, PTGES2, PTGS2, PTK2, PTK2B, PTMA, PTPN11, PTPN2, PTPN6, PTPRC, PTX3, PURA, PYCARD, RAB11A, RAC1, RAC2, RACK1, RAD21, RAD23A, RAG1, RANBP9, RARRES2, RASGEF1B, RB1, RBCK1, RCAN1, RCOR1, REL, RELA, RELB, REST, RETNLB, RFTN1, RGMB, RGS2, RHBDF2, RICTOR, RIGI, RIPK1, RIPK2, RIPK3, RNASE7, RNASEL, RNF125, RNF135, RNF31, RNF41, RNF5, RORA, RORC, RPL19, RPS19, RPS6KA4, RPS6KA5, RSAD2, RUBCN, RUNX3, RUSC1, RXRA, S100A10, S100A12, S100A8, S100A9, SAMHD1, SARM1, SCAF11, SCAMP5, SCARB1, SCARF1, SCN5A, SDC4, SELE, SELENOK, SEMA3A, SENP2, SERPINB9, SERPINE1, SERPING1, SFTPA2, SFTPD, SH2D1A, SHARPIN, SIAH1, SIAH2, SIGIRR, SIGLEC1, SIGLEC10, SIGLEC11, SIGLEC15, SIGLEC5, SIGLEC6, SIGLEC7, SIGLEC8, SIGLEC9, SIRPA, SIRT1, SIVA1, SKP2, SLAMF1, SLAMF6, SLAMF7, SLAMF8, SLAMF9, SLC15A4, SLC22A3, SLX4, SMAD3, SMAD4, SMAD6, SMAD7, SMARCA2, SMARCA4, SMARCE1, SNAP23, SNCA, SNX27, SOCS1, SOCS2, SOCS3, SOCS5, SOCS6, SPHK1, SPI1, SPINK5, SPON2, SPP1, SQSTM1, SRC, SREBF1, SREBF2, SRXN1, STAP2, STAT1, STAT2, STAT3, STAT4, STAT5A, STAT5B, STAT6, STIM1, STING1, STUB1, SUGT1, SYK, SYP, TAB1, TAB2, TAB3, TANK, TAX1BP1, TBK1, TBKBP1, TCF4, TECPR1, TET2, THBS1, THRB, TICAM1, TICAM2, TIFA, TIPE2, TIRAP, TLR1, TLR10, TLR2, TLR3, TLR4, TLR5, TLR6, TLR7, TLR8, TLR9, TNF, TNFAIP3, TNFRSF12A, TNFRSF13B, TNFRSF18, TNFRSF1A, TNFRSF1B, TNFRSF9, TNFSF10, TNFSF11, TNFSF9, TNIP1, TNIP3, TNK1, TOLLIP, TOMM70, TP53, TP63, TP73, TPP2, TPSB2, TPST1, TRADD, TRAF1, TRAF2, TRAF3, TRAF5, TRAF6, TRAFD1, TRAIP, TRAT1, TREM1, TREM2, TREML2, TRIB2, TRIB3, TRIM13, TRIM14, TRIM15, TRIM21, TRIM22, TRIM23, TRIM24, TRIM25, TRIM26, TRIM27, TRIM28, TRIM32, TRIM36, TRIM37, TRIM38, TRIM42, TRIM45, TRIM47, TRIM49, TRIM5, TRIM50, TRIM55, TRIM56, TRIM58, TRIM6, TRIM60, TRIM61, TRIM62, TRIM63, TRIM65, TRIM66, TRIM67, TRIM7, TRIM71, TRIM8, TRIM9, TRPM2, TRPV2, TSC1, TSC22D3, TUFM, TXNIP, TYK2, TYRO3, UBD, UBE2N, UBE2V2, UBE2W, UBQLN1, UCHL1, UCP2, ULK1, UNC5CL, UNC93B1, USP17L2, USP2, USP4, USP7, VASP, VDR, VEGFA, VEGFC, VENTX, VLDLR, VPS45, WAS, WDR62, WFDC12, WNT2B, WNT3A, WNT9B, XBP1, XDH, XIAP, XRCC5, XRCC6, YJEFN3, YWHAE, YY1, ZBP1, ZBTB16, ZC3H12A, ZC3HAV1, ZFPM1, ZFPM2, ZMYND11
